Paper: PMC8593775
Gene lists read by software from the paper's tables and supplementary files (Rummagene). Names were converted to human gene symbols, whatever the organism studied; row order is not kept.

Column: JGH3-5-1266-s001.docx-0-Gene_symbol
Caption: in zero, microsatellite stable. Details of polymerase chain reaction (PCR) analysis are described in **Supplementary Methods**  Appendix S1. Supporting information  Click here for additional data file
Genes (17): ARID1A, CDC42, EPHA7, FBXW7, FOXP1, H3C1, HDAC1, KMT2A, KMT2D, MSH6, NCOR2, NOTCH1, PBRM1, PDS5B, PMS1, RB1, TET1

Column: JGH3-5-1266-s001.docx-1-Gene_symbol
Genes (8): FGFR3, IGF1R, NOTCH2, POLE, SMARCD1, TLE1, TLE4, UBR5
